Source: Rummagene, which extracts columns of genes from supplementary tables. Genes are given as human symbols even where the study used another organism, and not in the table's order.

Genes (878): ABHD17B, ABR, ACIN1, ACTB, ACTG1, ACTR10, ACTR1A, ACTR3, ADAM17, ADAR, ADD1, ADIPOR2, ADISSP, ADPGK, ADSS2, AFTPH, AGO1, AGO2, AGPAT1, AK2, AKT2, ALCAM, ALKBH5, ALKBH6, ANAPC16, ANKRD11, ANP32A, ANP32B, ANP32E, AP1AR, AP2B1, APBB3, API5, ARF3, ARF4, ARF6, ARFGAP3, ARFGEF1, ARGLU1, ARHGAP1, ARHGAP9, ARHGDIA, ARHGDIB, ARHGEF7, ARL5A, ARL8A, ARPC2, ARRB2, ATF4, ATG3, ATP13A1, ATP2A3, ATP2B4, ATP5F1A, ATP5F1C, ATP5MC2, ATP5MC3, ATP5MF, ATP6V0E1, ATP6V1B2, ATP6V1H, ATRX, ATXN10, ATXN7L3B, B4GALT1, BAP1, BAZ1A, BBLN, BCL11B, BCL2L1, BCL2L2-PABPN1, BDH2, BECN1, BEND4, BICD2, BIRC6, BLMH, BNIP3, BRD4, BRIX1, BTBD10, BTG1, C18orf32, C1orf122, C5orf24, CALM2, CALR, CALU, CAMK2N1, CAP1, CAPN1, CAPNS1, CAPZB, CBFB, CBLL1, CCDC85B, CCNK, CCNL2, CCNT1, CCT8, CD3D, CD3E, CD3G, CD69, CDC37L1, CDC42, CDC42SE1, CDCA4, CDH8, CDIPT, CDK16, CDK17, CDK6, CDK9, CDKN2D, CDV3, CELF1, CELF2, CENPA, CENPM, CEP170, CEP250, CERS2, CHCHD2, CHD2, CHD4, CHD8, CHMP4B, CHST2, CHTOP, CIB1, CIRBP, CITED2, CLEC2D, CLINT1, CLPTM1L, CLTA, CLTC, CMIP, CNIH1, CNOT2, CNOT7, COG2, COG4, COMMD7, COPS2, COPS4, COPZ1, CORO1A, CORO1C, COX7A2, COX7A2L, COX8A, CREB1, CRTC2, CS, CSNK1A1, CSNK1D, CSNK2A1, CSNK2B, CSRNP1, CSRP1, CSTF1, CTC1, CTNNA1, CTSD, CYC1, CYFIP2, CYRIB, CYSTM1, DAP, DAZAP2, DBNL, DCAF11, DCAF8, DCAKD, DCTN3, DDIT4, DDT, DDX17, DDX39B, DDX3X, DDX41, DDX5, DDX6, DEDD, DEGS1, DGAT1, DGKZ, DHPS, DIAPH1, DLG4, DMAC2, DNAJC8, DNAL4, DNLZ, DNM2, DPY19L1, DTD2, DUSP6, DYNLL2, DYNLT1, E2F3, E2F8, ECE2, ECHDC1, EDF1, EEF1A1, EEF1D, EEIG1, EI24, EID1, EIF1B, EIF3L, EIF4A1, EIF4E2, EIF4EBP2, EIF4ENIF1, EIF4G1, EIF4G2, ELMO1, ELOF1, ELOVL1, ERBIN, ERI3, ERP29, ETF1, ETS1, EVL, EWSR1, EXOSC1, EXOSC8, EZH2, FAAP100, FADS1, FAM120A, FAM219B, FAM91A1, FANCG, FASN, FBRS, FBXO11, FBXO33, FEM1B, FERMT3, FKBP4, FKBP5, FKBP8, FLAD1, FMC1-LUC7L2, FMR1, FNDC3A, FOXJ3, FOXP1, FOXP4, FTSJ3, FUNDC2, FXR2, FYB1, FYRD1, G3BP2, G6PC3, GATA3, GATAD2B, GATD1, GEMIN4, GHITM, GID8, GLYR1, GM2A, GNAI2, GNAS, GNB1, GNB2, GOLPH3, GPHRA, GPSM3, GRB2, GRWD1, GSK3A, GSK3B, GTF2A2, GTF3A, H2AZ1, H3-3A, H3-3B, H3-5, HACD3, HARS1, HCFC1, HCLS1, HDLBP, HECTD1, HGS, HIGD2A, HIPK3, HLA-B, HM13, HMG20B, HMGB1, HMGB2, HMGCS1, HMGN5, HMGXB4, HMMR, HNRNPA1L2, HNRNPA3, HNRNPAB, HNRNPD, HNRNPDL, HNRNPF, HNRNPH1, HNRNPK, HNRNPL, HNRNPM, HNRNPU, HNRNPUL1, HSD17B10, HSP90AB1, HSPA5, HSPE1, HSPH1, HUWE1, HYPK, IER3, IFRD2, IFT20, IGF2BP3, IKZF1, IKZF2, IMMT, INCENP, ING1, INO80E, INPP4A, INSIG1, INTS15, INTS4, IP6K1, IPO7, IRF1, ITGAL, ITGB1, ITM2B, ITM2C, JAK1, KANSL1, KAT6A, KCMF1, KCNAB2, KDELR1, KDM2A, KEAP1, KHDRBS1, KIF18B, KIF21B, KLF16, KLHDC3, KMT2D, KMT2E, KPNA1, KPNA6, KRAS, LARP1, LARP4, LARP4B, LASP1, LCK, LCP1, LCP2, LDHA, LEF1, LEMD2, LENG8, LIMD2, LMO4, LNPK, LRRC59, LSM12, LTA, LTA4H, LTB, LUC7L, LUC7L3, LYPLA2, MACF1, MAFG, MANF, MAP2K3, MAP4K2, MAP7D1, MAPK1, MAPK14, MAPK6, MAPRE1, MAPRE2, MARCHF5, MAT2A, MATR3, MAX, MAZ, MBD2, MBNL1, MCL1, MCM2, MCM7, MCMBP, MDN1, MEA1, MED28, MEMO1, MEX3C, MGAT2, MIA3, MICOS13, MID1IP1, MIDN, MKNK2, MLLT11, MLLT6, MLX, MORF4L1, MORF4L2, MPP1, MRE11, MRFAP1, MSL2, MSN, MTDH, MTF2, MTHFS, MTMR6, NAA15, NAA50, NAB1, NAB2, NABP2, NACA, NAP1L1, NCDN, NDEL1, NDFIP1, NDUFA10, NDUFA12, NDUFAB1, NDUFB11, NDUFB3, NDUFB4, NDUFB9, NDUFS2, NDUFS4, NEDD4, NEMP1, NF1, NFAT5, NFIL3, NFKBIL1, NHP2, NME1, NONO, NOP10, NPLOC4, NPM1, NRN1, NT5C3A, NUCB1, NUCKS1, NUDC, NUDCD2, NUP153, NUP210, NUP98, NUTF2, NXF1, OGFR, OGT, OLA1, ORAI1, OST4, OTUD5, P4HA1, PA2G4, PAF1, PAK2, PARP9, PAXX, PCBP1, PCBP2, PDAP1, PDCD10, PDE7A, PDIA3, PDIA6, PDRG1, PEA15, PFDN2, PFN1, PGD, PGK1, PHB1, PHC1, PHF1, PHIP, PHKG2, PICALM, PIN1, PITPNC1, PLD3, PLEKHO1, PLPBP, PNISR, PNN, POLR2A, POLR2J, POLR3D, PPIB, PPP1R12C, PPP1R14B, PPP1R16B, PPP1R2, PPP1R37, PPP2R5C, PPP3CB, PPP3R1, PPP4R3A, PPP6C, PPP6R1, PPT1, PRC1, PRDX5, PRKAB1, PRKAR2A, PRKCH, PRMT1, PRMT5, PRP4K, PRPF3, PRPF40A, PRPF8, PRR13, PRRC2C, PSEN1, PSIP1, PSMA2, PSMA3, PSMA4, PSMA5, PSMA6, PSMB2, PSMB6, PSMD11, PSMD7, PSME1, PSME3, PSMF1, PTBP1, PTK2B, PTMS, PTP4A2, PTPA, PTPRC, PTTG1IP, PURA, QKI, R3HDM1, RAB1B, RAB21, RAB35, RAB4B, RAB5A, RAB6A, RAB6C, RAB8B, RABGAP1, RABL6, RAC2, RAD23A, RAE1, RALY, RANBP1, RANBP3, RANBP9, RANGAP1, RAP1A, RAP1B, RARA, RASGRP1, RASSF1, RBBP4, RBBP6, RBBP7, RBM15, RBM25, RBM27, RBM33, RBPJ, RCC2, RCOR3, RER1, REV3L, RGS10, RHEB, RHOF, RHOG, RIC8A, RIN3, RNASEH2C, RNF115, RNF220, RNF38, RNF4, RNF40, ROCK1, RPA1, RPL10, RPL31, RPS24, RPS29, RPS3A, RSRP1, RTF1, RUNX1, RUNX3, S100A10, SACM1L, SARS2, SATB1, SCAMP2, SCAMP3, SCD, SDHA, SEC24C, SEC61A1, SEC63, SELENOF, SELENOH, SEMA7A, SENP6, SEPTIN1, SEPTIN7, SEPTIN9, SERBP1, SERF2, SET, SETD5, SF1, SF3B1, SFPQ, SGPL1, SH3BP5L, SHISA5, SINHCAF, SKAP1, SKP1, SLC25A10, SLC25A12, SLC25A5, SLC2A1, SLC35B1, SLC38A1, SLC39A1, SLC39A14, SLC39A6, SLC39A8, SLC71A2, SLC7A5, SMAP2, SMARCA5, SMARCC2, SMG1, SMG7, SMIM12, SMS, SMYD3, SNF8, SNRPA, SNRPC, SNRPG, SNX27, SNX3, SOD1, SON, SP100, SPSB1, SPTAN1, SPTBN1, SRF, SRP72, SRRM2, SRSF10, SRSF2, SRSF3, SRSF4, SRSF6, SRSF9, SSBP2, SSBP3, SSBP4, SSR1, SSR3, ST13, ST3GAL1, ST3GAL4, STARD4, STAT1, STAT3, STIM1, STK24, STK40, STRN3, STT3B, SUB1, SUMO1, SUPT16H, SUPT4H1, SURF6, SYNCRIP, SZRD1, TAF15, TAF5L, TAGLN2, TARDBP, TATDN2, TBC1D20, TBCA, TBL1XR1, TBPL1, TCEA1, TDG, TECR, TENT4B, TERF2, TEX261, TFDP1, TFRC, TGFBR2, TGOLN2, THRAP3, THUMPD1, TIA1, TIAL1, TIMM50, TLE5, TLK2, TM9SF2, TMBIM6, TMED10, TMED7, TMEM107, TMEM128, TMEM134, TMEM167B, TMEM214, TNFAIP8, TNKS2, TNPO3, TNRC6A, TOP1, TPI1, TPM4, TPP2, TRA2B, TRAM1, TRAPPC14, TRAPPC3, TRIM8, TRIOBP, TRIP12, TSG101, TSHZ1, TSPYL1, TTC14, TTC39C, TTC4, TTLL4, TWF2, TXLNA, U2AF1L4, U2AF2, UAP1, UBA2, UBALD2, UBB, UBE2A, UBE2B, UBE2D3, UBE2E3, UBE2G1, UBE2J1, UBE2L3, UBE2M, UBE2NL, UBE2Q1, UBE2R2, UBE2S, UBE2V1, UBE2Z, UBFD1, UBL5, UBP1, UBQLN1, UBTF, UHRF1, UNK, UQCRHL, URGCP-MRPS24, USF2, USP1, USP25, USP34, USP5, USP7, VAMP1, VAMP2, VAPA, VAV3, VCP, VDAC1, VDAC3, VEGFA, VGLL4, VIM, VPS25, VTI1B, WAPL, WASF2, WBP1L, WBP2, WDR43, WDR5, WDTC1, WEE1, WIPF1, WRNIP1, WSB1, WSB2, WTAP, XBP1, XIAP, XPO1, XPOT, YBX1, YBX3, YEATS4, YIPF3, YLPM1, YPEL5, YTHDF3, YWHAE, YWHAQ, YWHAZ, YY1, ZBTB35, ZBTB44, ZC3H11A, ZC3H15, ZC3H18, ZC3H4, ZDHHC16, ZDHHC20, ZFAND5, ZFC3H1, ZFP36, ZFP36L1, ZFP36L2, ZMAT2, ZMAT3, ZMIZ1, ZMYND11, ZNF148, ZNF207, ZNF281, ZNF512B, ZNF589, ZNF598, ZNF622, ZNF655, ZNRF1
Column: 13059_2023_3125_MOESM3_ESM.xlsx-shared_peaks_supplementary_tabl-Table_S3
Caption: cells. To do so, we performed Clustal Omega sequence alignments of thousands of human **3**  Additional file 3:Table S3. Biochemically shared peaks in 3’UTRs between human Jurkat T cells and primary mouse T cells

Genes (880): ABHD17B, ABR, ACIN1, ACTB, ACTG1, ACTR10, ACTR1A, ACTR3, ADAM17, ADAR, ADD1, ADIPOR2, ADISSP, ADPGK, ADSS2, AFTPH, AGO1, AGO2, AGPAT1, AK2, AKT2, ALCAM, ALKBH5, ALKBH6, ANAPC16, ANKRD11, ANP32A, ANP32B, ANP32E, AP1AR, AP2B1, APBB3, API5, ARF3, ARF4, ARF6, ARFGAP3, ARFGEF1, ARGLU1, ARHGAP1, ARHGAP9, ARHGDIA, ARHGDIB, ARHGEF7, ARL5A, ARL8A, ARPC2, ARRB2, ATF4, ATG3, ATP13A1, ATP2A3, ATP2B4, ATP5F1A, ATP5F1C, ATP5MC2, ATP5MC3, ATP5MF, ATP6V0E1, ATP6V1B2, ATP6V1H, ATRX, ATXN10, ATXN7L3B, B4GALT1, BAP1, BAZ1A, BBLN, BCL11B, BCL2L1, BCL2L2-PABPN1, BDH2, BECN1, BEND4, BICD2, BIRC6, BLMH, BNIP3, BRD4, BRIX1, BTBD10, BTG1, C18orf32, C1orf122, C5orf24, CALM2, CALR, CALU, CAMK2N1, CAP1, CAPN1, CAPNS1, CAPZB, CBFB, CBLL1, CCDC85B, CCNK, CCNL2, CCNT1, CCT8, CD3D, CD3E, CD3G, CD69, CDC37L1, CDC42, CDC42SE1, CDCA4, CDH8, CDIPT, CDK16, CDK17, CDK6, CDK9, CDKN2D, CDV3, CELF1, CELF2, CENPA, CENPM, CEP170, CEP250, CERS2, CHCHD2, CHD2, CHD4, CHD8, CHMP4B, CHST2, CHTOP, CIB1, CIRBP, CITED2, CLEC2D, CLINT1, CLPTM1L, CLTA, CLTC, CMIP, CNIH1, CNOT2, CNOT7, COG2, COG4, COMMD7, COPS2, COPS4, COPZ1, CORO1A, CORO1C, COX7A2, COX7A2L, COX8A, CREB1, CRTC2, CS, CSNK1A1, CSNK1D, CSNK2A1, CSNK2B, CSRNP1, CSRP1, CSTF1, CTC1, CTNNA1, CTSD, CYC1, CYFIP2, CYRIB, CYSTM1, DAP, DAZAP2, DBNL, DCAF11, DCAF8, DCAKD, DCTN3, DDIT4, DDT, DDX17, DDX39B, DDX3X, DDX41, DDX5, DDX6, DEDD, DEGS1, DGAT1, DGKZ, DHPS, DIAPH1, DLG4, DMAC2, DNAJC8, DNAL4, DNLZ, DNM2, DPY19L1, DTD2, DUSP6, DYNLL2, DYNLT1, E2F3, E2F8, ECE2, ECHDC1, EDF1, EEF1A1, EEF1D, EEIG1, EI24, EID1, EIF1B, EIF3L, EIF4A1, EIF4E2, EIF4EBP2, EIF4ENIF1, EIF4G1, EIF4G2, ELMO1, ELOF1, ELOVL1, ERBIN, ERI3, ERP29, ETF1, ETS1, EVL, EWSR1, EXOSC1, EXOSC8, EZH2, FAAP100, FADS1, FAM120A, FAM219B, FAM91A1, FANCG, FASN, FBRS, FBXO11, FBXO33, FEM1B, FERMT3, FKBP4, FKBP5, FKBP8, FLAD1, FMC1-LUC7L2, FMR1, FNDC3A, FOXJ3, FOXP1, FOXP4, FTSJ3, FUNDC2, FXR2, FYB1, FYRD1, G3BP2, G6PC3, GATA3, GATAD2B, GATD1, GEMIN4, GHITM, GID8, GLYR1, GM2A, GNAI2, GNAS, GNB1, GNB2, GOLPH3, GPHRA, GPHRB, GPSM3, GRB2, GRWD1, GSK3A, GSK3B, GTF2A2, GTF3A, H2AZ1, H3-3A, H3-3B, H3-5, HACD3, HARS1, HCFC1, HCLS1, HDLBP, HECTD1, HGS, HIGD2A, HIPK3, HLA-B, HM13, HMG20B, HMGB1, HMGB2, HMGCS1, HMGN5, HMGXB4, HMMR, HNRNPA1L2, HNRNPA3, HNRNPAB, HNRNPD, HNRNPDL, HNRNPF, HNRNPH1, HNRNPK, HNRNPL, HNRNPM, HNRNPU, HNRNPUL1, HSD17B10, HSP90AB1, HSPA5, HSPE1, HSPH1, HUWE1, HYPK, IER3, IFRD2, IFT20, IGF2BP3, IKZF1, IKZF2, IMMT, INCENP, ING1, INO80E, INPP4A, INSIG1, INTS15, INTS4, IP6K1, IPO7, IRF1, ITGAL, ITGB1, ITM2B, ITM2C, JAK1, KANSL1, KAT6A, KCMF1, KCNAB2, KDELR1, KDM2A, KEAP1, KHDRBS1, KIF18B, KIF21B, KLF16, KLHDC3, KMT2D, KMT2E, KPNA1, KPNA6, KRAS, LARP1, LARP4, LARP4B, LASP1, LCK, LCP1, LCP2, LDHA, LEF1, LEMD2, LENG8, LIMD2, LMO4, LNPK, LRRC59, LSM12, LTA, LTA4H, LTB, LUC7L, LUC7L3, LYPLA2, MACF1, MAFG, MANF, MAP2K3, MAP4K2, MAP7D1, MAPK1, MAPK14, MAPK6, MAPRE1, MAPRE2, MARCHF5, MAT2A, MATR3, MAX, MAZ, MBD2, MBNL1, MCL1, MCM2, MCM7, MCMBP, MDN1, MEA1, MED28, MEMO1, MEX3C, MGAT2, MIA3, MICOS13, MID1IP1, MIDN, MKNK2, MLLT11, MLLT6, MLX, MORF4L1, MORF4L2, MPP1, MRE11, MRFAP1, MSL2, MSN, MTDH, MTF2, MTHFS, MTMR6, NAA15, NAA50, NAB1, NAB2, NABP2, NACA, NAP1L1, NCDN, NDEL1, NDFIP1, NDUFA10, NDUFA12, NDUFAB1, NDUFB11, NDUFB3, NDUFB4, NDUFB9, NDUFS2, NDUFS4, NEDD4, NEMP1, NF1, NFAT5, NFIL3, NFKBIL1, NHP2, NME1, NONO, NOP10, NPLOC4, NPM1, NRN1, NT5C3A, NUCB1, NUCKS1, NUDC, NUDCD2, NUP153, NUP210, NUP98, NUTF2, NXF1, OGFR, OGT, OLA1, ORAI1, OST4, OTUD5, P4HA1, PA2G4, PAF1, PAK2, PARP9, PAXX, PCBP1, PCBP2, PDAP1, PDCD10, PDE7A, PDIA3, PDIA6, PDRG1, PEA15, PFDN2, PFN1, PGD, PGK1, PHB1, PHC1, PHF1, PHIP, PHKG2, PICALM, PIN1, PITPNC1, PLD3, PLEKHO1, PLPBP, PNISR, PNN, POLR2A, POLR2J, POLR3D, PPIB, PPP1R12C, PPP1R14B, PPP1R16B, PPP1R2, PPP1R37, PPP2R5C, PPP3CB, PPP3R1, PPP4R3A, PPP6C, PPP6R1, PPT1, PRC1, PRDX5, PRKAB1, PRKAR2A, PRKCH, PRMT1, PRMT5, PRP4K, PRPF3, PRPF40A, PRPF8, PRR13, PRRC2C, PSEN1, PSIP1, PSMA2, PSMA3, PSMA4, PSMA5, PSMA6, PSMB2, PSMB6, PSMD11, PSMD7, PSME1, PSME3, PSMF1, PTBP1, PTK2B, PTMS, PTP4A2, PTPA, PTPRC, PTTG1IP, PURA, QKI, R3HDM1, RAB1B, RAB21, RAB35, RAB4B, RAB5A, RAB6A, RAB6C, RAB6D, RAB8B, RABGAP1, RABL6, RAC2, RAD23A, RAE1, RALY, RANBP1, RANBP3, RANBP9, RANGAP1, RAP1A, RAP1B, RARA, RASGRP1, RASSF1, RBBP4, RBBP6, RBBP7, RBM15, RBM25, RBM27, RBM33, RBPJ, RCC2, RCOR3, RER1, REV3L, RGS10, RHEB, RHOF, RHOG, RIC8A, RIN3, RNASEH2C, RNF115, RNF220, RNF38, RNF4, RNF40, ROCK1, RPA1, RPL10, RPL31, RPS24, RPS29, RPS3A, RSRP1, RTF1, RUNX1, RUNX3, S100A10, SACM1L, SARS2, SATB1, SCAMP2, SCAMP3, SCD, SDHA, SEC24C, SEC61A1, SEC63, SELENOF, SELENOH, SEMA7A, SENP6, SEPTIN1, SEPTIN7, SEPTIN9, SERBP1, SERF2, SET, SETD5, SF1, SF3B1, SFPQ, SGPL1, SH3BP5L, SHISA5, SINHCAF, SKAP1, SKP1, SLC25A10, SLC25A12, SLC25A5, SLC2A1, SLC35B1, SLC38A1, SLC39A1, SLC39A14, SLC39A6, SLC39A8, SLC71A2, SLC7A5, SMAP2, SMARCA5, SMARCC2, SMG1, SMG7, SMIM12, SMS, SMYD3, SNF8, SNRPA, SNRPC, SNRPG, SNX27, SNX3, SOD1, SON, SP100, SPSB1, SPTAN1, SPTBN1, SRF, SRP72, SRRM2, SRSF10, SRSF2, SRSF3, SRSF4, SRSF6, SRSF9, SSBP2, SSBP3, SSBP4, SSR1, SSR3, ST13, ST3GAL1, ST3GAL4, STARD4, STAT1, STAT3, STIM1, STK24, STK40, STRN3, STT3B, SUB1, SUMO1, SUPT16H, SUPT4H1, SURF6, SYNCRIP, SZRD1, TAF15, TAF5L, TAGLN2, TARDBP, TATDN2, TBC1D20, TBCA, TBL1XR1, TBPL1, TCEA1, TDG, TECR, TENT4B, TERF2, TEX261, TFDP1, TFRC, TGFBR2, TGOLN2, THRAP3, THUMPD1, TIA1, TIAL1, TIMM50, TLE5, TLK2, TM9SF2, TMBIM6, TMED10, TMED7, TMEM107, TMEM128, TMEM134, TMEM167B, TMEM214, TNFAIP8, TNKS2, TNPO3, TNRC6A, TOP1, TPI1, TPM4, TPP2, TRA2B, TRAM1, TRAPPC14, TRAPPC3, TRIM8, TRIOBP, TRIP12, TSG101, TSHZ1, TSPYL1, TTC14, TTC39C, TTC4, TTLL4, TWF2, TXLNA, U2AF1L4, U2AF2, UAP1, UBA2, UBALD2, UBB, UBE2A, UBE2B, UBE2D3, UBE2E3, UBE2G1, UBE2J1, UBE2L3, UBE2M, UBE2NL, UBE2Q1, UBE2R2, UBE2S, UBE2V1, UBE2Z, UBFD1, UBL5, UBP1, UBQLN1, UBTF, UHRF1, UNK, UQCRHL, URGCP-MRPS24, USF2, USP1, USP25, USP34, USP5, USP7, VAMP1, VAMP2, VAPA, VAV3, VCP, VDAC1, VDAC3, VEGFA, VGLL4, VIM, VPS25, VTI1B, WAPL, WASF2, WBP1L, WBP2, WDR43, WDR5, WDTC1, WEE1, WIPF1, WRNIP1, WSB1, WSB2, WTAP, XBP1, XIAP, XPO1, XPOT, YBX1, YBX3, YEATS4, YIPF3, YLPM1, YPEL5, YTHDF3, YWHAE, YWHAQ, YWHAZ, YY1, ZBTB35, ZBTB44, ZC3H11A, ZC3H15, ZC3H18, ZC3H4, ZDHHC16, ZDHHC20, ZFAND5, ZFC3H1, ZFP36, ZFP36L1, ZFP36L2, ZMAT2, ZMAT3, ZMIZ1, ZMYND11, ZNF148, ZNF207, ZNF281, ZNF512B, ZNF589, ZNF598, ZNF622, ZNF655, ZNRF1
Column: 13059_2023_3125_MOESM4_ESM.xlsx-Input_gene_lists-Table_S4
Caption: biochemically shared peaks more than other GCLiPP peaks, we used HOMER motif calling software [**4**]  Additional file 4:Table S4. Genes with biochemically shared GCLiPP peaks in 3’UTRs identified through Metascape

Genes (869): ABHD17B, ABR, ACIN1, ACTB, ACTG1, ACTR10, ACTR1A, ACTR3, ADAM17, ADAR, ADD1, ADIPOR2, ADPGK, ADSS2, AFTPH, AGO1, AGO2, AGPAT1, AK2, AKT2, ALCAM, ALKBH5, ALKBH6, ANAPC16, ANKRD11, ANP32A, ANP32B, ANP32E, AP1AR, AP2B1, APBB3, API5, ARF3, ARF4, ARF6, ARFGAP3, ARFGEF1, ARGLU1, ARHGAP1, ARHGAP9, ARHGDIA, ARHGDIB, ARHGEF7, ARL5A, ARL8A, ARPC2, ARRB2, ATF4, ATG3, ATP13A1, ATP2A3, ATP2B4, ATP5F1A, ATP5F1C, ATP5MC2, ATP5MC3, ATP5MF, ATP6V0E1, ATP6V1B2, ATP6V1H, ATRX, ATXN10, ATXN7L3B, B4GALT1, BAP1, BAZ1A, BCL11B, BCL2L1, BCL2L2-PABPN1, BDH2, BECN1, BEND4, BICD2, BIRC6, BLMH, BNIP3, BRD4, BRIX1, BTBD10, BTG1, CALM2, CALR, CALU, CAMK2N1, CAP1, CAPN1, CAPNS1, CAPZB, CBFB, CBLL1, CCDC85B, CCNK, CCNL2, CCNT1, CCT8, CD3D, CD3E, CD3G, CD69, CDC37L1, CDC42, CDC42SE1, CDCA4, CDH8, CDIPT, CDK16, CDK17, CDK6, CDK9, CDKN2D, CDV3, CELF1, CELF2, CENPA, CENPM, CEP170, CEP250, CERS2, CHCHD2, CHD2, CHD4, CHD8, CHMP4B, CHST2, CHTOP, CIB1, CIRBP, CITED2, CLEC2D, CLINT1, CLPTM1L, CLTA, CLTC, CMIP, CNIH1, CNOT2, CNOT7, COG2, COG4, COMMD7, COPS2, COPS4, COPZ1, CORO1A, CORO1C, COX7A2, COX7A2L, COX8A, CREB1, CRTC2, CS, CSNK1A1, CSNK1D, CSNK2A1, CSNK2B, CSRNP1, CSRP1, CSTF1, CTC1, CTNNA1, CTSD, CYC1, CYFIP2, CYRIB, CYSTM1, DAP, DAZAP2, DBNL, DCAF11, DCAF8, DCAKD, DCTN3, DDIT4, DDT, DDX17, DDX39B, DDX3X, DDX41, DDX5, DDX6, DEDD, DEGS1, DGAT1, DGKZ, DHPS, DIAPH1, DLG4, DMAC2, DNAJC8, DNAL4, DNLZ, DNM2, DPY19L1, DTD2, DUSP6, DYNLL2, DYNLT1, E2F3, E2F8, ECE2, ECHDC1, EDF1, EEF1A1, EEF1D, EEIG1, EI24, EID1, EIF1B, EIF3L, EIF4A1, EIF4E2, EIF4EBP2, EIF4ENIF1, EIF4G1, EIF4G2, ELMO1, ELOF1, ELOVL1, ERBIN, ERI3, ERP29, ETF1, ETS1, EVL, EWSR1, EXOSC1, EXOSC8, EZH2, FAAP100, FADS1, FAM120A, FAM219B, FAM91A1, FANCG, FASN, FBRS, FBXO11, FBXO33, FEM1B, FERMT3, FKBP4, FKBP5, FKBP8, FLAD1, FMR1, FNDC3A, FOXJ3, FOXP1, FOXP4, FTSJ3, FUNDC2, FXR2, FYB1, FYRD1, G3BP2, G6PC3, GATA3, GATAD2B, GATD1, GEMIN4, GHITM, GID8, GLYR1, GM2A, GNAI2, GNAS, GNB1, GNB2, GOLPH3, GPHRA, GPHRB, GPSM3, GRB2, GRWD1, GSK3A, GSK3B, GTF2A2, GTF3A, H2AZ1, H3-3A, H3-3B, H3-5, HACD3, HARS1, HCFC1, HCLS1, HDLBP, HECTD1, HGS, HIGD2A, HIPK3, HLA-B, HM13, HMG20B, HMGB1, HMGB2, HMGCS1, HMGN5, HMGXB4, HMMR, HNRNPA1L2, HNRNPA3, HNRNPAB, HNRNPD, HNRNPDL, HNRNPF, HNRNPH1, HNRNPK, HNRNPL, HNRNPM, HNRNPU, HNRNPUL1, HSD17B10, HSP90AB1, HSPA5, HSPE1, HSPH1, HUWE1, HYPK, IER3, IFRD2, IFT20, IGF2BP3, IKZF1, IKZF2, IMMT, INCENP, ING1, INO80E, INPP4A, INSIG1, INTS4, IP6K1, IPO7, IRF1, ITGAL, ITGB1, ITM2B, ITM2C, JAK1, KANSL1, KAT6A, KCMF1, KCNAB2, KDELR1, KDM2A, KEAP1, KHDRBS1, KIF18B, KIF21B, KLF16, KLHDC3, KMT2D, KMT2E, KPNA1, KPNA6, KRAS, LARP1, LARP4, LARP4B, LASP1, LCK, LCP1, LCP2, LDHA, LEF1, LEMD2, LENG8, LIMD2, LMO4, LNPK, LRRC59, LSM12, LTA, LTA4H, LTB, LUC7L, LUC7L3, LYPLA2, MACF1, MAFG, MANF, MAP2K3, MAP4K2, MAP7D1, MAPK1, MAPK14, MAPK6, MAPRE1, MAPRE2, MARCHF5, MAT2A, MATR3, MAX, MAZ, MBD2, MBNL1, MCL1, MCM2, MCM7, MCMBP, MDN1, MEA1, MED28, MEMO1, MEX3C, MGAT2, MIA3, MID1IP1, MIDN, MKNK2, MLLT11, MLLT6, MLX, MORF4L1, MORF4L2, MPP1, MRE11, MRFAP1, MSL2, MSN, MTDH, MTF2, MTHFS, MTMR6, NAA15, NAA50, NAB1, NAB2, NABP2, NACA, NAP1L1, NCDN, NDEL1, NDFIP1, NDUFA10, NDUFA12, NDUFAB1, NDUFB11, NDUFB3, NDUFB4, NDUFB9, NDUFS2, NDUFS4, NEDD4, NEMP1, NF1, NFAT5, NFIL3, NFKBIL1, NHP2, NME1, NONO, NOP10, NPLOC4, NPM1, NRN1, NT5C3A, NUCB1, NUCKS1, NUDC, NUDCD2, NUP153, NUP210, NUP98, NUTF2, NXF1, OGFR, OGT, OLA1, ORAI1, OST4, OTUD5, P4HA1, PA2G4, PAF1, PAK2, PARP9, PCBP1, PCBP2, PDAP1, PDCD10, PDE7A, PDIA3, PDIA6, PDRG1, PEA15, PFDN2, PFN1, PGD, PGK1, PHB1, PHC1, PHF1, PHIP, PHKG2, PICALM, PIN1, PITPNC1, PLD3, PLEKHO1, PLPBP, PNISR, PNN, POLR2A, POLR2J, POLR3D, PPIB, PPP1R12C, PPP1R14B, PPP1R16B, PPP1R2, PPP1R37, PPP2R5C, PPP3CB, PPP3R1, PPP4R3A, PPP6C, PPP6R1, PPT1, PRC1, PRDX5, PRKAB1, PRKAR2A, PRKCH, PRMT1, PRMT5, PRP4K, PRPF3, PRPF40A, PRPF8, PRR13, PRRC2C, PSEN1, PSIP1, PSMA2, PSMA3, PSMA4, PSMA5, PSMA6, PSMB2, PSMB6, PSMD11, PSMD7, PSME1, PSME3, PSMF1, PTBP1, PTK2B, PTMS, PTP4A2, PTPA, PTPRC, PTTG1IP, PURA, QKI, R3HDM1, RAB1B, RAB21, RAB35, RAB4B, RAB5A, RAB6A, RAB6C, RAB6D, RAB8B, RABGAP1, RABL6, RAC2, RAD23A, RAE1, RALY, RANBP1, RANBP3, RANBP9, RANGAP1, RAP1A, RAP1B, RARA, RASGRP1, RASSF1, RBBP4, RBBP6, RBBP7, RBM15, RBM25, RBM27, RBM33, RBPJ, RCC2, RCOR3, RER1, REV3L, RGS10, RHEB, RHOF, RHOG, RIC8A, RIN3, RNASEH2C, RNF115, RNF220, RNF38, RNF4, RNF40, ROCK1, RPA1, RPL10, RPL31, RPS24, RPS29, RPS3A, RSRP1, RTF1, RUNX1, RUNX3, S100A10, SACM1L, SARS2, SATB1, SCAMP2, SCAMP3, SCD, SDHA, SEC24C, SEC61A1, SEC63, SELENOF, SEMA7A, SENP6, SEPTIN1, SEPTIN7, SEPTIN9, SERBP1, SERF2, SET, SETD5, SF1, SF3B1, SFPQ, SGPL1, SH3BP5L, SHISA5, SINHCAF, SKAP1, SKP1, SLC25A10, SLC25A12, SLC25A5, SLC2A1, SLC35B1, SLC38A1, SLC39A1, SLC39A14, SLC39A6, SLC39A8, SLC71A2, SLC7A5, SMAP2, SMARCA5, SMARCC2, SMG1, SMG7, SMIM12, SMS, SMYD3, SNF8, SNRPA, SNRPC, SNRPG, SNX27, SNX3, SOD1, SON, SP100, SPSB1, SPTAN1, SPTBN1, SRF, SRP72, SRRM2, SRSF10, SRSF2, SRSF3, SRSF4, SRSF6, SRSF9, SSBP2, SSBP3, SSBP4, SSR1, SSR3, ST13, ST3GAL1, ST3GAL4, STARD4, STAT1, STAT3, STIM1, STK24, STK40, STRN3, STT3B, SUB1, SUMO1, SUPT16H, SUPT4H1, SURF6, SYNCRIP, SZRD1, TAF15, TAF5L, TAGLN2, TARDBP, TATDN2, TBC1D20, TBCA, TBL1XR1, TBPL1, TCEA1, TDG, TECR, TENT4B, TERF2, TEX261, TFDP1, TFRC, TGFBR2, TGOLN2, THRAP3, THUMPD1, TIA1, TIAL1, TIMM50, TLE5, TLK2, TM9SF2, TMBIM6, TMED10, TMED7, TMEM107, TMEM128, TMEM134, TMEM167B, TMEM214, TNFAIP8, TNKS2, TNPO3, TNRC6A, TOP1, TPI1, TPM4, TPP2, TRA2B, TRAM1, TRAPPC3, TRIM8, TRIOBP, TRIP12, TSG101, TSHZ1, TSPYL1, TTC14, TTC39C, TTC4, TTLL4, TWF2, TXLNA, U2AF1L4, U2AF2, UAP1, UBA2, UBALD2, UBB, UBE2A, UBE2B, UBE2D3, UBE2E3, UBE2G1, UBE2J1, UBE2L3, UBE2M, UBE2NL, UBE2Q1, UBE2R2, UBE2S, UBE2V1, UBE2Z, UBFD1, UBL5, UBP1, UBQLN1, UBTF, UHRF1, UNK, UQCRHL, URGCP-MRPS24, USF2, USP1, USP25, USP34, USP5, USP7, VAMP1, VAMP2, VAPA, VAV3, VCP, VDAC1, VDAC3, VEGFA, VGLL4, VIM, VPS25, VTI1B, WAPL, WASF2, WBP1L, WBP2, WDR43, WDR5, WDTC1, WEE1, WIPF1, WRNIP1, WSB1, WSB2, WTAP, XBP1, XIAP, XPO1, XPOT, YBX1, YBX3, YEATS4, YIPF3, YLPM1, YPEL5, YTHDF3, YWHAE, YWHAQ, YWHAZ, YY1, ZBTB35, ZBTB44, ZC3H11A, ZC3H15, ZC3H18, ZC3H4, ZDHHC16, ZDHHC20, ZFAND5, ZFC3H1, ZFP36, ZFP36L1, ZFP36L2, ZMAT2, ZMAT3, ZMIZ1, ZMYND11, ZNF148, ZNF207, ZNF281, ZNF512B, ZNF589, ZNF598, ZNF622, ZNF655, ZNRF1
Column: 13059_2023_3125_MOESM4_ESM.xlsx-Annotation-original_id

Genes (881): ABHD17B, ABR, ACIN1, ACTB, ACTG1, ACTR10, ACTR1A, ACTR3, ADAM17, ADAR, ADD1, ADIPOR2, ADISSP, ADPGK, ADSS2, AFTPH, AGO1, AGO2, AGPAT1, AK2, AKT2, ALCAM, ALKBH5, ALKBH6, ANAPC16, ANKRD11, ANP32A, ANP32B, ANP32E, AP1AR, AP2B1, APBB3, API5, ARF3, ARF4, ARF6, ARFGAP3, ARFGEF1, ARGLU1, ARHGAP1, ARHGAP9, ARHGDIA, ARHGDIB, ARHGEF7, ARL5A, ARL8A, ARPC2, ARRB2, ATF4, ATG3, ATP13A1, ATP2A3, ATP2B4, ATP5F1A, ATP5F1C, ATP5MC2, ATP5MC3, ATP5MF, ATP6V0E1, ATP6V1B2, ATP6V1H, ATRX, ATXN10, ATXN7L3B, AURKB, B4GALT1, BAP1, BAZ1A, BBLN, BCL11B, BCL2L1, BCL2L2-PABPN1, BDH2, BECN1, BEND4, BICD2, BIRC6, BLMH, BNIP3, BRD4, BRIX1, BTBD10, BTG1, C18orf32, C1orf122, C5orf24, CALM2, CALR, CALU, CAMK2N1, CAP1, CAPN1, CAPNS1, CAPZB, CBFB, CBLL1, CCDC85B, CCNK, CCNL2, CCNT1, CCT8, CD3D, CD3E, CD3G, CD69, CDC37L1, CDC42, CDC42SE1, CDCA4, CDH8, CDIPT, CDK16, CDK17, CDK6, CDK9, CDKN2D, CDV3, CELF1, CELF2, CENPA, CENPM, CEP170, CEP250, CERS2, CHCHD2, CHD2, CHD4, CHD8, CHMP4B, CHST2, CHTOP, CIB1, CIRBP, CITED2, CLEC2D, CLINT1, CLPTM1L, CLTA, CLTC, CMIP, CNIH1, CNOT2, CNOT7, COG2, COG4, COMMD7, COPS2, COPS4, COPZ1, CORO1A, CORO1C, COX7A2, COX7A2L, COX8A, CREB1, CRTC2, CS, CSNK1A1, CSNK1D, CSNK2A1, CSNK2B, CSRNP1, CSRP1, CSTF1, CTC1, CTNNA1, CTSD, CYC1, CYFIP2, CYRIB, CYSTM1, DAP, DAZAP2, DBNL, DCAF11, DCAF8, DCAKD, DCTN3, DDIT4, DDT, DDX17, DDX39B, DDX3X, DDX41, DDX5, DDX6, DEDD, DEGS1, DGAT1, DGKZ, DHPS, DIAPH1, DLG4, DMAC2, DNAJC8, DNAL4, DNLZ, DNM2, DPY19L1, DTD2, DUSP6, DYNLL2, DYNLT1, E2F3, E2F8, ECE2, ECHDC1, EDF1, EEF1A1, EEF1D, EEIG1, EI24, EID1, EIF1B, EIF3L, EIF4A1, EIF4E2, EIF4EBP2, EIF4ENIF1, EIF4G1, EIF4G2, ELMO1, ELOF1, ELOVL1, ERBIN, ERI3, ERP29, ETF1, ETS1, EVL, EWSR1, EXOSC1, EXOSC8, EZH2, FAAP100, FADS1, FAM120A, FAM219B, FAM91A1, FANCG, FASN, FBRS, FBXO11, FBXO33, FEM1B, FERMT3, FKBP4, FKBP5, FKBP8, FLAD1, FMC1-LUC7L2, FMR1, FNDC3A, FOXJ3, FOXP1, FOXP4, FTSJ3, FUNDC2, FXR2, FYB1, FYRD1, G3BP2, G6PC3, GATA3, GATAD2B, GATD1, GEMIN4, GHITM, GID8, GLYR1, GM2A, GNAI2, GNAS, GNB1, GNB2, GOLPH3, GPHRA, GPHRB, GPSM3, GRB2, GRWD1, GSK3A, GSK3B, GTF2A2, GTF3A, H2AZ1, H3-3A, H3-3B, H3-5, HACD3, HARS1, HCFC1, HCLS1, HDLBP, HECTD1, HGS, HIGD2A, HIPK3, HLA-B, HM13, HMG20B, HMGB1, HMGB2, HMGCS1, HMGN5, HMGXB4, HMMR, HNRNPA1L2, HNRNPA3, HNRNPAB, HNRNPD, HNRNPDL, HNRNPF, HNRNPH1, HNRNPK, HNRNPL, HNRNPM, HNRNPU, HNRNPUL1, HSD17B10, HSP90AB1, HSPA5, HSPE1, HSPH1, HUWE1, HYPK, IER3, IFRD2, IFT20, IGF2BP3, IKZF1, IKZF2, IMMT, INCENP, ING1, INO80E, INPP4A, INSIG1, INTS15, INTS4, IP6K1, IPO7, IRF1, ITGAL, ITGB1, ITM2B, ITM2C, JAK1, KANSL1, KAT6A, KCMF1, KCNAB2, KDELR1, KDM2A, KEAP1, KHDRBS1, KIF18B, KIF21B, KLF16, KLHDC3, KMT2D, KMT2E, KPNA1, KPNA6, KRAS, LARP1, LARP4, LARP4B, LASP1, LCK, LCP1, LCP2, LDHA, LEF1, LEMD2, LENG8, LIMD2, LMO4, LNPK, LRRC59, LSM12, LTA, LTA4H, LTB, LUC7L, LUC7L3, LYPLA2, MACF1, MAFG, MANF, MAP2K3, MAP4K2, MAP7D1, MAPK1, MAPK14, MAPK6, MAPRE1, MAPRE2, MARCHF5, MAT2A, MATR3, MAX, MAZ, MBD2, MBNL1, MCL1, MCM2, MCM7, MCMBP, MDN1, MEA1, MED28, MEMO1, MEX3C, MGAT2, MIA3, MICOS13, MID1IP1, MIDN, MKNK2, MLLT11, MLLT6, MLX, MORF4L1, MORF4L2, MPP1, MRE11, MRFAP1, MSL2, MSN, MTDH, MTF2, MTHFS, MTMR6, NAA15, NAA50, NAB1, NAB2, NABP2, NACA, NAP1L1, NCDN, NDEL1, NDFIP1, NDUFA10, NDUFA12, NDUFAB1, NDUFB11, NDUFB3, NDUFB4, NDUFB9, NDUFS2, NDUFS4, NEDD4, NEMP1, NF1, NFAT5, NFIL3, NFKBIL1, NHP2, NME1, NONO, NOP10, NPLOC4, NPM1, NRN1, NT5C3A, NUCB1, NUCKS1, NUDC, NUDCD2, NUP153, NUP210, NUP98, NUTF2, NXF1, OGFR, OGT, OLA1, ORAI1, OST4, OTUD5, P4HA1, PA2G4, PAF1, PAK2, PARP9, PAXX, PCBP1, PCBP2, PDAP1, PDCD10, PDE7A, PDIA3, PDIA6, PDRG1, PEA15, PFDN2, PFN1, PGD, PGK1, PHB1, PHC1, PHF1, PHIP, PHKG2, PICALM, PIN1, PITPNC1, PLD3, PLEKHO1, PLPBP, PNISR, PNN, POLR2A, POLR2J, POLR3D, PPIB, PPP1R12C, PPP1R14B, PPP1R16B, PPP1R2, PPP1R37, PPP2R5C, PPP3CB, PPP3R1, PPP4R3A, PPP6C, PPP6R1, PPT1, PRC1, PRDX5, PRKAB1, PRKAR2A, PRKCH, PRMT1, PRMT5, PRP4K, PRPF3, PRPF40A, PRPF8, PRR13, PRRC2C, PSEN1, PSIP1, PSMA2, PSMA3, PSMA4, PSMA5, PSMA6, PSMB2, PSMB6, PSMD11, PSMD7, PSME1, PSME3, PSMF1, PTBP1, PTK2B, PTMS, PTP4A2, PTPA, PTPRC, PTTG1IP, PURA, QKI, R3HDM1, RAB1B, RAB21, RAB35, RAB4B, RAB5A, RAB6A, RAB6C, RAB6D, RAB8B, RABGAP1, RABL6, RAC2, RAD23A, RAE1, RALY, RANBP1, RANBP3, RANBP9, RANGAP1, RAP1A, RAP1B, RARA, RASGRP1, RASSF1, RBBP4, RBBP6, RBBP7, RBM15, RBM25, RBM27, RBM33, RBPJ, RCC2, RCOR3, RER1, REV3L, RGS10, RHEB, RHOF, RHOG, RIC8A, RIN3, RNASEH2C, RNF115, RNF220, RNF38, RNF4, RNF40, ROCK1, RPA1, RPL10, RPL31, RPS24, RPS29, RPS3A, RSRP1, RTF1, RUNX1, RUNX3, S100A10, SACM1L, SARS2, SATB1, SCAMP2, SCAMP3, SCD, SDHA, SEC24C, SEC61A1, SEC63, SELENOF, SELENOH, SEMA7A, SENP6, SEPTIN1, SEPTIN7, SEPTIN9, SERBP1, SERF2, SET, SETD5, SF1, SF3B1, SFPQ, SGPL1, SH3BP5L, SHISA5, SINHCAF, SKAP1, SKP1, SLC25A10, SLC25A12, SLC25A5, SLC2A1, SLC35B1, SLC38A1, SLC39A1, SLC39A14, SLC39A6, SLC39A8, SLC71A2, SLC7A5, SMAP2, SMARCA5, SMARCC2, SMG1, SMG7, SMIM12, SMS, SMYD3, SNF8, SNRPA, SNRPC, SNRPG, SNX27, SNX3, SOD1, SON, SP100, SPSB1, SPTAN1, SPTBN1, SRF, SRP72, SRRM2, SRSF10, SRSF2, SRSF3, SRSF4, SRSF6, SRSF9, SSBP2, SSBP3, SSBP4, SSR1, SSR3, ST13, ST3GAL1, ST3GAL4, STARD4, STAT1, STAT3, STIM1, STK24, STK40, STRN3, STT3B, SUB1, SUMO1, SUPT16H, SUPT4H1, SURF6, SYNCRIP, SZRD1, TAF15, TAF5L, TAGLN2, TARDBP, TATDN2, TBC1D20, TBCA, TBL1XR1, TBPL1, TCEA1, TDG, TECR, TENT4B, TERF2, TEX261, TFDP1, TFRC, TGFBR2, TGOLN2, THRAP3, THUMPD1, TIA1, TIAL1, TIMM50, TLE5, TLK2, TM9SF2, TMBIM6, TMED10, TMED7, TMEM107, TMEM128, TMEM134, TMEM167B, TMEM214, TNFAIP8, TNKS2, TNPO3, TNRC6A, TOP1, TPI1, TPM4, TPP2, TRA2B, TRAM1, TRAPPC14, TRAPPC3, TRIM8, TRIOBP, TRIP12, TSG101, TSHZ1, TSPYL1, TTC14, TTC39C, TTC4, TTLL4, TWF2, TXLNA, U2AF1L4, U2AF2, UAP1, UBA2, UBALD2, UBB, UBE2A, UBE2B, UBE2D3, UBE2E3, UBE2G1, UBE2J1, UBE2L3, UBE2M, UBE2NL, UBE2Q1, UBE2R2, UBE2S, UBE2V1, UBE2Z, UBFD1, UBL5, UBP1, UBQLN1, UBTF, UHRF1, UNK, UQCRHL, URGCP-MRPS24, USF2, USP1, USP25, USP34, USP5, USP7, VAMP1, VAMP2, VAPA, VAV3, VCP, VDAC1, VDAC3, VEGFA, VGLL4, VIM, VPS25, VTI1B, WAPL, WASF2, WBP1L, WBP2, WDR43, WDR5, WDTC1, WEE1, WIPF1, WRNIP1, WSB1, WSB2, WTAP, XBP1, XIAP, XPO1, XPOT, YBX1, YBX3, YEATS4, YIPF3, YLPM1, YPEL5, YTHDF3, YWHAE, YWHAQ, YWHAZ, YY1, ZBTB35, ZBTB44, ZC3H11A, ZC3H15, ZC3H18, ZC3H4, ZDHHC16, ZDHHC20, ZFAND5, ZFC3H1, ZFP36, ZFP36L1, ZFP36L2, ZMAT2, ZMAT3, ZMIZ1, ZMYND11, ZNF148, ZNF207, ZNF281, ZNF512B, ZNF589, ZNF598, ZNF622, ZNF655, ZNRF1
Column: 13059_2023_3125_MOESM4_ESM.xlsx-Annotation-Gene_Symbol

Paper: PMC10701951
